Paper: PMC13658225
Source: Rummagene, which extracts columns of genes from supplementary tables. Genes are given as human symbols even where the study used another organism, and not in the table's order.

Column: 41467_2026_76687_MOESM4_ESM.xlsx-Supplementary_Data_2-Supplementary_Data_2_Cross-species_cardiac_multi-omics_integration
Genes (1286): AADACL2, ABCB1, ABCG2, ABO, ACE, ACP5, ACSM1, ACSM3, ACSM5, ADAD2, ADAM15, ADAMTS10, ADAMTS5, ADAMTSL1, ADCY4, ADCY7, ADGRF4, ADGRF5, ADGRG1, ADGRG6, ADGRL4, ADRA1B, ADRA2C, AFF3, AGMO, AGPAT4, AICDA, AIM2, AKNA, AKR1C4, AKT3, ALCAM, ALKAL2, ALOX15, ALOX15B, ALPK1, AMOT, ANGPT4, ANKRD22, ANKRD33, ANKRD45, ANO2, ANXA1, ANXA3, ANXA8L1, AOAH, AP2A2, APAF1, APBA1, APBB1IP, APBB2, APOA4, APOLD1, AQP9, ARAP3, ARHGAP18, ARHGAP25, ARHGAP30, ARHGAP36, ARHGAP45, ARHGAP8, ARHGEF15, ARHGEF26, ARL11, ARL15, ARMH2, ARMS2, ARPIN, ARPIN-AP3S2, ARRDC2, ARRDC3, ARRDC5, ARSJ, ARX, ASAP2, ASB9, ASCL2, ASCL4, ASCL5, ATG9B, ATOH8, ATP10A, ATP10D, ATP1B4, ATP6V1G3, ATP8B4, AVPR2, B3GALT5, B3GAT1, B3GNT5, BAALC, BACH2, BAIAP2, BAIAP3, BARHL1, BARHL2, BCAT1, BCL11B, BCL2, BCL6B, BEX1, BICC1, BLID, BLNK, BMP2, BMP4, BMP6, BOC, BTK, BTN2A2, BTN3A1, BTN3A2, BTN3A3, BTNL8, BTNL9, C1QA, C1QL2, C1QTNF9, C2CD4B, C2CD4C, C3AR1, C5, C5AR1, C5AR2, CA4, CA8, CABP1, CABP4, CACHD1, CALCR, CAMK2N2, CAPN6, CARD10, CARD11, CARD8, CARMIL1, CARMIL2, CARTPT, CASP1, CASP10, CASP4, CASS4, CBLN1, CBLN4, CCDC182, CCDC194, CCDC60, CCDC68, CCDC80, CCL14, CCL16, CCL18, CCL3, CCL3L1, CCL4, CCL4L2, CCM2L, CCN2, CCNA1, CCND3, CCR8, CD163, CD163L1, CD164L2, CD1A, CD1B, CD1C, CD1E, CD2, CD200, CD200R1, CD207, CD247, CD28, CD300A, CD300LB, CD300LD, CD300LF, CD300LG, CD33, CD40LG, CD48, CD53, CD6, CD74, CD83, CD84, CD86, CD93, CDC42EP5, CDH24, CDH5, CDKN1C, CDKN2A, CDYL2, CEACAM21, CEACAM4, CELF3, CENPE, CEP126, CFH, CFI, CFP, CHRNE, CHST15, CHSY3, CIITA, CLDN1, CLDN7, CLEC10A, CLEC12B, CLEC18C, CLEC1A, CLEC2A, CLEC2B, CLEC3B, CLEC4D, CLEC4E, CLEC4F, CLIC3, CLMN, CLXN, CMIP, CMKLR1, CMTM8, CNKSR2, CNRIP1, CNTRL, COL14A1, COL24A1, COL4A3, COL4A4, COL8A1, COL9A2, COLEC12, COLGALT2, COMP, COTL1, CP, CPAMD8, CPM, CPNE2, CPNE6, CPNE8, CPXCR1, CPXM2, CRACD, CRACDL, CRIM1, CRISP3, CRISPLD1, CRYBB3, CSF1R, CSF2RA, CSF3R, CSN1S1, CSRNP1, CST1, CTAG2, CTAGE15, CTAGE6, CTLA4, CTSH, CTTNBP2, CX3CL1, CXCL2, CYLC2, CYP19A1, CYP2C18, CYP4B1, CYP4F2, CYP8B1, CYSLTR1, CYTH4, CYTIP, CYTL1, CYYR1, DACH1, DACT2, DAPK1, DBX1, DCAF4L2, DCDC2C, DDI1, DDX60, DEGS2, DENND2D, DENND3, DEPTOR, DGKE, DHH, DHRS2, DHRS9, DHX58, DIPK2B, DLL4, DOC2A, DOC2B, DOCK1, DOCK11, DOCK2, DOCK8, DOCK9, DOK2, DPEP2, DPEP3, DPYSL3, DQX1, DTHD1, DTX4, DUOXA1, DUOXA2, DUSP6, DUSP9, DUX4, DYNAP, DYNLT5, EAF2, EBI3, ECSCR, EDA2R, EDN1, EEF1G, EFNB2, EGFL7, EGFR, EGR4, ELAPOR2, ELK3, ELMO1, EMB, EMILIN3, EN1, ENG, ENHO, ENTPD1, ENTPD8, EOMES, EPAS1, EPB41L2, EPHA3, EPHB4, EPO, EPSTI1, ERAP2, ERFL, ERG, ERICH3, ERICH4, ERMN, ERP27, ERVV-1, ESR1, ETV5, EVI2B, EXOC3L1, F11R, F13A1, F2RL3, F7, F8, FAM111A, FAM117B, FAM171A2, FAM171B, FAM177B, FAM180B, FAM24B, FAP, FARP1, FBN1, FBXO39, FCGR2A, FCGR2B, FCN1, FCRL3, FCRL5, FCRL6, FES, FEZF1, FEZF2, FGD2, FGD3, FGD5, FGF17, FGFBP1, FGFR3, FGL2, FGR, FHDC1, FHL5, FKBP5, FLG, FLI1, FLT1, FLT4, FLVCR2, FMN1, FMNL2, FMNL3, FMOD, FOLR1, FOLR2, FOSB, FOXD2, FOXE1, FOXE3, FOXG1, FOXL2, FOXO3, FRAT1, FREM1, FRMD4B, FRZB, FUT1, FYB1, G6PC2, GABRD, GAGE1, GALNT18, GALNT7, GALR1, GAPT, GAS2L3, GASK1A, GATA2, GATA3, GBP2, GBP3, GBP5, GCA, GCNT1, GDF10, GDF6, GDNF, GDPD3, GFI1, GIMAP2, GIMAP4, GIMAP5, GIMAP6, GIPC3, GLIS1, GLIS3, GLYATL2, GMIP, GNAI2, GNAQ, GNB5, GNG14, GNG2, GNG8, GNLY, GPCPD1, GPIHBP1, GPR12, GPR132, GPR137C, GPR141, GPR142, GPR150, GPR171, GPR174, GPR26, GPR27, GPR34, GPR88, GRAP, GRAPL, GRB10, GRIFIN, GRK3, GUCA2B, GULP1, H1-3, H2BW2, H3Y1, HAPLN1, HBA1, HBA2, HBB, HCK, HCLS1, HCRT, HEG1, HERC5, HES5, HEY1, HLA-DMB, HLA-DOA, HLA-DPA1, HLA-DPB1, HLA-DQA1, HLA-DQA2, HLA-DQB1, HLA-DQB2, HLA-DRA, HLA-DRB1, HLA-DRB5, HLA-E, HMCN1, HMGCLL1, HMX1, HNMT, HOXA3, HOXA7, HOXA9, HOXB3, HOXB7, HOXC4, HOXD10, HOXD11, HOXD3, HPX, HRH1, HS3ST2, HSD17B11, HSD3B2, HSFX1, HSPA12B, HSPA6, HTR2A, HTR7, HYAL2, HYAL4, ICOS, ID1, IFFO2, IFI16, IFI44, IFI44L, IFIH1, IFNL1, IGFBP1, IGFL3, IGLL5, IGSF21, IKZF1, IL10RA, IL12B, IL13RA1, IL13RA2, IL18RAP, IL1A, IL1B, IL1R2, IL2, IL2RA, IL31RA, IL7R, INHBB, INMT, INPP5D, INSC, INSL5, INSM1, IQCF1, IQCN, IQGAP2, IRAG2, IRAK3, IRF4, IRF5, IRF8, ISL1, ISL2, ISLR2, ITGA1, ITGA10, ITGA4, ITGA6, ITGA8, ITGAX, ITGB2, ITGB8, ITK, ITPKB, ITPR3, IZUMO1, JAK3, JAML, JCAD, KCNA3, KCNA5, KCNAB2, KCNB1, KCNF1, KCNG2, KCNMA1, KCNMB4, KCNN3, KCNT2, KCTD15, KDR, KIAA1549, KIF17, KIF21B, KIF26A, KIF5C, KIR2DL1, KIR2DL3, KIR2DL4, KIR3DL1, KIRREL3, KITLG, KL, KLF2, KLF4, KLF9, KLHL29, KLHL33, KLHL4, KLHL5, KLHL6, KLRB1, KLRF1, KMO, KRT17, KRT2, KRTAP5-9, KYNU, L3MBTL4, LAMB1, LAMP5, LAPTM5, LAYN, LBX1, LCP1, LCP2, LDB2, LDLRAD4, LEF1, LEPR, LEPROT, LFNG, LGALS9, LGALS9B, LHX1, LHX5, LHX6, LILRB2, LILRB4, LILRB5, LIPF, LIPN, LKAAEAR1, LMNTD2, LMO2, LMX1A, LNX1, LOC102723407, LORICRIN, LOXHD1, LPAR1, LPAR2, LPAR4, LRFN1, LRRC17, LRRC25, LRRC3B, LRRC63, LRRK1, LRRK2, LRRN2, LTBP2, LTC4S, LTF, LY6H, LY6K, LY9, LYN, LYVE1, LYZ, MAF, MAFB, MAGEE2, MALL, MAMDC2, MAMLD1, MAN1A1, MAN2A1, MAP2, MAP3K6, MAPK11, MAPK15, MARVELD1, MBOAT2, MCF2L, MCIDAS, MCTP1, MECOM, MEFV, MEIKIN, MEOX2, MERTK, METTL27, MFAP5, MFNG, MGLL, MICB, MID2, MMP28, MMP3, MN1, MNDA, MOXD1, MPEG1, MRAP2, MRC1, MS4A1, MS4A14, MS4A4A, MS4A4E, MS4A6A, MS4A6E, MSLN, MSR1, MSX1, MT1H, MTURN, MUC15, MUSK, MX1, MX2, MXD4, MYCN, MYCT1, MYL1, MYO1A, MYO1F, MYO1G, MYO7A, MYOG, N4BP2L1, NAPSA, NAT2, NBPF10, NCF1, NCKAP1L, NCKIPSD, NDNF, NDRG1, NEDD4, NEDD9, NEFL, NEFM, NETO1, NFASC, NFATC2, NHERF2, NHLH2, NKX2-2, NKX3-2, NKX6-1, NLGN4Y, NLRC5, NLRP1, NLRP3, NLRP6, NMI, NNMT, NOS3, NOSTRIN, NOTCH4, NOVA2, NOX4, NPDC1, NPL, NPPA, NPPB, NPR1, NPY, NR0B1, NR5A2, NRG1, NRK, NRP2, NRXN1, NTN5, NTRK2, OAS1, OAS2, OAS3, OC90, OGDHL, OGFRL1, OLIG1, OLR1, ONECUT2, OPN5, OR10AG1, OR10G4, OR10J1, OR14A16, OR1C1, OR1R1, OR2A1, OR2A12, OR2B6, OR2J3, OR2L3, OR2L5, OR2T11, OR4F15, OR51B6, OR52B6, OR52E4, OR52K1, OR56A1, OR56B1, OR5AN1, OR5AU1, OR5B12, OR5B2, OR6A2, OR6B1, OR6C76, OR6N2, OR8D4, OR8S1, OR9A2, OTOL1, OTULINL, P2RY10, P2RY12, P2RY13, P2RY8, PABPC4L, PALM3, PAPLN, PAPPA, PAPSS2, PARP14, PARP15, PARP8, PARVG, PATL2, PAX1, PAX9, PCDH12, PCDH8, PCDHA1, PCED1B, PCYOX1L, PDCD1LG2, PDE2A, PDE4C, PDE6H, PDE9A, PDGFB, PDGFC, PDGFD, PDZD4, PDZRN4, PECAM1, PELI1, PELI2, PENK, PHF21B, PI16, PID1, PIEZO1, PIK3AP1, PIK3CG, PIK3IP1, PIK3R5, PIP4K2A, PITPNC1, PITX2, PIWIL4, PKHD1L1, PKN3, PKP1, PLA2G4A, PLA2G7, PLAC8, PLAGL1, PLB1, PLCB1, PLCE1, PLCH2, PLD4, PLEK, PLEKHG1, PLEKHH2, PLSCR1, PLSCR4, PLVAP, PLXDC2, PLXNA2, PLXND1, PODN, POSTN, POU2F2, POU3F3, PPBP, PPIAL4G, PPIAL4H, PPP1R16B, PPP2R2B, PRAG1, PRAMEF15, PRDM1, PRDM8, PREX1, PREX2, PRICKLE2, PRKAG3, PRKCB, PRKCH, PRKD1, PRKX, PRPS1, PRR15, PRR20C, PRR29, PRRT1B, PRSS16, PRTG, PSCA, PTCHD4, PTF1A, PTGDR, PTGDR2, PTGS2, PTH2, PTK2B, PTPN13, PTPN18, PTPN5, PTPRB, PTPRC, PTPRZ1, PTX4, PURG, PWWP3B, PXDC1, QPCT, RAB31, RAB39B, RAB8B, RAMP3, RANBP17, RAPGEF3, RAPGEF5, RASAL3, RASGRF2, RASIP1, RASL10A, RASSF10, RBM47, RBMXL2, RBP7, RBPJ, REG4, RETN, RFLNB, RFTN1, RFTN2, RGCC, RGS1, RGS10, RGS18, RHBDF2, RHEBL1, RHOH, RHOV, RHOXF2B, RIMBP3C, RIN3, RLN3, RNASE6, RNASET2, RNF144B, RNF175, RNF183, ROBO3, ROBO4, RORA, RPGR, RPH3AL, RPRML, RPS6KA2, RSAD2, RTL3, RTN1, RTN4R, RTP4, RTP5, RUMY1, RUMY2, RUMY4, RUNDC3A, RUNX3, RYR1, S100A7, S100Z, SALL3, SAMD11, SAMD9, SAMD9L, SAMHD1, SAP25, SCGB3A2, SCML4, SCN7A, SCN9A, SCRT1, SEC14L1, SECTM1, SEMA3F, SEMA3G, SERPINA1, SERPINA10, SERPINB10, SESN3, SEZ6L, SFTPA2, SH2D3C, SH3BGRL, SH3BGRL2, SH3BP4, SH3BP5, SH3RF3, SH3TC1, SHANK3, SHE, SHISA2, SHOC1, SHROOM4, SIGLEC1, SIPA1L1, SIRPB2, SIRPD, SIX1, SIX3, SKAP1, SKAP2, SLA, SLAMF6, SLAMF7, SLAMF8, SLC11A1, SLC16A13, SLC17A3, SLC1A1, SLC1A7, SLC25A29, SLC35G4, SLC38A11, SLC4A8, SLC5A7, SLC6A1, SLC6A19, SLC6A6, SLC7A8, SLC9A9, SLCO2A1, SLCO2B1, SLCO4A1, SLFN11, SLFN12, SLFN12L, SLFN13, SLITRK4, SLITRK5, SMAD6, SMAD9, SMAP2, SMIM24, SMIM32, SMIM9, SMOC1, SMOC2, SNCAIP, SNTB1, SNTG2, SNX10, SNX20, SOFU1, SOX1, SOX17, SOX18, SOX7, SOX8, SP110, SP140, SP140L, SP5, SP6, SP9, SPAAR, SPAG11B, SPAM1, SPANXN3, SPATA13, SPATA18, SPATA6L, SPATS1, SPC25, SPEM2, SPINK1, SPINT3, SPNS2, SPRED2, SPRN, SPSB1, SPTLC2, SRCIN1, SRGAP1, SRGAP2, SRGAP2B, SRGAP2C, SRGN, SRY, SSX2IP, ST6GALNAC1, ST6GALNAC3, ST8SIA4, ST8SIA6, STAB1, STARD5, STARD8, STAT4, STATH, STC1, STIMATE-MUSTN1, STK17B, STON2, SULF1, SULF2, SULT1C3, SULT1C4, SULT1E1, SUSD6, SVEP1, SYBU, SYK, SYNDIG1L, SYT15, SYT17, SYT4, SYTL1, SYTL4, TAB2, TACC1, TAGAP, TAL1, TAMALIN, TANC2, TASL, TBC1D10A, TBC1D10C, TBC1D3D, TBCD, TBX15, TBX21, TBXAS1, TCF4, TCHH, TCN2, TDRD10, TDRD15, TEDDM1, TEK, TESPA1, TET3, TFAP2A, TFAP2B, TFCP2L1, TFEC, TG, TGFB2, TH, THEMIS, THEMIS2, TIE1, TLR1, TLR10, TLR2, TLR5, TLR8, TLX3, TM6SF1, TMCC3, TMEM132A, TMEM132C, TMEM151A, TMEM151B, TMEM174, TMEM190, TMEM200C, TMEM204, TMEM215, TMEM221, TMEM225, TMEM229A, TMEM233, TMEM236, TMEM255B, TMEM44, TMSB15B, TMTC1, TMTC2, TNFAIP2, TNFAIP3, TNFRSF10A, TNFRSF10D, TNFRSF14, TNFRSF17, TNFRSF18, TNFRSF1B, TNFRSF21, TNFRSF4, TNFSF12, TNFSF13, TNFSF8, TNNT3, TOX2, TP63, TPO, TRAF5, TREM2, TREML1, TRIM22, TRIM25, TRIM31, TRIM38, TRIM5, TRIM50, TRPM2, TSC22D3, TSHZ2, TSPAN14, TTC39B, UACA, UBALD2, UBL4B, UGT2A3, UGT2B11, UGT2B28, UNC80, UNC93B1, UNCX, USP17L2, UTF1, VASH1, VAV3, VEGFC, VENTX, VGF, VGLL3, VIP, VNN1, VNN2, VSIG4, VWA5B2, VWF, WARS1, WASHC2A, WDFY4, WIPF1, WNT9A, WT1, XAF1, XKR3, ZAP70, ZBTB16, ZC3H12D, ZC3HAV1, ZC3HAV1L, ZDHHC22, ZIC2, ZIC3, ZIC5, ZMYND10, ZMYND15, ZNF117, ZNF311, ZNF365, ZNF366, ZNF385D, ZNF467, ZNF618, ZNF846, ZSCAN4

Column: 41467_2026_76687_MOESM4_ESM.xlsx-Supplementary_Data_2-Unnamed_1
Genes (372): AACS, ABCD2, ABHD4, ACOX1, ACP5, ACSM3, ACSS3, ADAMTSL2, ADGRG3, AIF1, AKAP5, AKT3, ALDH18A1, ALDH1L1, ALDH3B2, ALOX12, ANAPC13, ANGPT2, APCS, APOBR, ARF4, ARFGAP3, ARG1, ARHGAP30, ARHGAP45, ARHGDIA, ARHGEF10, ARL5B, ARPC1B, ARPC5, ATOX1, ATP2A1, ATP5IF1, ATPAF1, B2M, BAG1, BCLAF1, BID, BIN2, BMP2K, BTF3L4, BTK, BUD13, C1GALT1, C4B, CA1, CA2, CA3, CA5B, CAMP, CAPG, CASC3, CASQ1, CAT, CCDC25, CCN1, CCN2, CD14, CD248, CD302, CDC42EP4, CFL1, CHDH, CILP, CKAP4, CKS1B, CLTB, CMPK1, CNN1, CNN2, CNN3, COL14A1, COL4A2, COMP, CORO1A, COTL1, CPLX1, CSAD, CSRP1, CSRP2, CSTA, CSTB, CTSL, CTSS, CTTN, CYB5B, CYGB, CYP2E1, DAB2, DAP, DBI, DDX21, DGAT1, DHRSX, DHTKD1, DHX58, DOCK2, DOCK8, DSE, EHHADH, EIF2AK2, EMB, EPPK1, F2R, FABP4, FAH, FAP, FBLIM1, FBLN2, FCER1G, FERMT3, FGR, FHL3, FILIP1L, FKBP7, FLNA, FMOD, FOSL2, FSTL1, FSTL3, FYB1, GALE, GCLM, GDA, GFPT2, GLUL, GM2A, GP1BA, GP1BB, GP5, GPD1, GPS2, GSTA3, GSTZ1, GYG1, H1-2, H1-5, H6PD, HAS1, HCLS1, HM13, HP, HVCN1, IGFBP7, IMPDH1, INPP5D, IRAK4, ISG15, ITGA2, ITGA2B, ITGA5, ITGA8, ITGAM, ITGB2, ITGB3, ITIH4, KCNAB2, KGD4, LCP1, LGALS12, LGALS3, LGALS3BP, LGMN, LIMD2, LIPE, LMBRD2, LMCD1, LOXL1, LRPAP1, LRRC59, LRRFIP1, LSP1, LTBP2, LTBP3, LTBP4, LTF, LYVE1, MAP2K1, MARCKSL1, MBP, MCFD2, MCM3, MCM5, MCM6, MCM7, METTL9, MFGE8, MGAT1, MGST1, MINDY3, MLKL, MOV10, MPEG1, MSR1, MTHFD2, MYBPC2, MYH9, MYL11, MYL3, MYO1B, MYOF, NAAA, NADK, NCF1, NCF2, NCF4, NCKAP1L, NECAP2, NEFH, NEFL, NEFM, NELFE, NES, NIPSNAP3B, NNMT, NOA1, NPL, NPPB, NR2F6, NUDT18, NUDT21, NUDT5, NUP50, OLFML2B, OLFML3, OPHN1, ORM1, PADI4, PALM2AKAP2, PARP3, PCK1, PCOLCE, PDE5A, PDIA4, PDLIM1, PDLIM3, PDPN, PEX11A, PEX16, PFKFB1, PHGDH, PHYHD1, PI16, PLA2G15, PLA2G4A, PLCG2, PLEK, PLEKHO2, PLIN1, PLS3, PLVAP, PNPLA2, POLR2M, POSTN, PPA1, PPIC, PPP1R18, PPP1R1A, PPP2R1B, PPP4R3B, PRG4, PRKAG2, PRKAR2B, PROC, PRPF40B, PRX, PSTPIP1, PTBP3, PTGDS, PTGIS, PTMA, PTPN6, PTPRC, PTPRCAP, PVALB, RALY, RASA4, RASGRP2, RBM19, RBM3, RBM33, RBM47, RBP7, RDH11, RELN, RET, RETN, RETSAT, RNASE4, RPL13, RPL17, RPL19, RPL24, RPL29, RPL35, RPL4, RPL6, RPLP2, RPS11, RPS14, RPS15, RPS17, RPS19, RPS24, RPS25, RPS8, S100A4, S100A9, SAMD9L, SASH3, SBNO2, SCARA3, SCN2A, SCP2, SCPEP1, SEC11C, SELP, SERPINA7, SERPINE1, SFN, SFTPB, SFXN1, SHE, SHMT1, SKAP2, SLC14A1, SLC16A3, SLC1A3, SLC1A5, SLC25A10, SNRPD2, SNRPD3, SNW1, SOWAHC, SP110, SPN, SRM, SRSF5, ST3GAL1, STEAP4, STING1, SUB1, SYTL4, TAGLN, TAGLN2, TAP1, TAP2, TAX1BP3, TBXAS1, TCEA1, TGFB1, TGFB2, TGM3, THEMIS2, THY1, TMEM176B, TNFAIP2, TNNI2, TPM4, TST, TTYH2, TYROBP, UAP1, UNC93B1, UPP1, VAV1, VMAC, XPO4, YJU2, YY1, ZC3H13, ZNF148

Column: 41467_2026_76687_MOESM4_ESM.xlsx-Supplementary_Data_2-Unnamed_2
Genes (336): ABCC12, ACAN, ACTA1, ADAMTS20, ADAMTS4, ADAMTSL2, ADGRA1, AGER, AJAP1, AK5, AKAIN1, ALOX15, ANGPTL7, ANKRD1, ANKRD53, ANO3, AP1S3, AQP2, AQP5, AQP6, ARG1, ARHGDIG, ATP6V0A4, AUTS2, AVP, B3GALT5, B4GALNT3, BARX1, BCL2L14, BCL2L15, BMERB1, BMP10, BPIFB1, C1QTNF3, CACNA2D2, CACNG4, CARD11, CCDC116, CCDC38, CCL22, CCN2, CCR3, CCR8, CCT6B, CD19, CD207, CD300E, CD3E, CD3G, CD5, CD79A, CD79B, CD8A, CDH26, CDKN1A, CDKN2A, CDKN2B, CEBPD, CEMIP, CES5A, CFAP58, CFI, CHAD, CHODL, CHRM1, CHRM4, CHRNA7, CLDN23, CLDN3, CLEC11A, CLEC3A, CNTN6, CNTNAP4, COL11A1, COL12A1, COL16A1, COL1A1, COL24A1, COL2A1, COL5A2, COL8A1, COL8A2, COMP, COMTD1, CRABP1, CREB3L3, CREG2, CRISPLD1, CRLF1, CRTAM, CTNNA2, CTXN3, CXCL13, CXCR3, CXCR5, CYTIP, DCLK3, DDX25, DIO2, DIO3, DIPK1C, DIRAS2, DOK1, DPEP3, DPY19L2, DRD1, DSCAML1, DUOXA1, ECRG4, EDN3, EGR2, ELN, EPCAM, EPYC, EREG, ESM1, ETV4, FAM151A, FAM180A, FAM184B, FAM229A, FBLN7, FBXW10, FFAR1, FGF5, FGF6, FIBIN, FMOD, FN1, FOLR1, FOXL1, FREM1, FRZB, FSCN2, FST, FSTL3, GABRB1, GALNT3, GALR2, GAREM2, GATM, GCGR, GCNT4, GDF15, GDF6, GDPD2, GJB3, GJB4, GJB5, GLTPD2, GNG10, GNG8, GPR141, GPR171, GPR173, GPR176, GPR45, GPR55, GPR61, GRAMD2A, GRIN1, GSDMA, GTSE1, GTSF1, H4C4, HAL, HAS1, HEPACAM2, HOXA7, HOXC4, HOXD9, HSPB9, HTR3B, ICAM5, IGFBP2, IKZF3, IL11, IL27, IL6, IL9R, INHBB, INSL6, ISM1, ITGBL1, JAKMIP1, JAML, JCHAIN, KCNJ14, KCNJ15, KCTD16, KLHL14, KLRG1, KRT14, KRT17, LAX1, LHFPL5, LMAN1L, LOX, LOXL3, LRP8, LRRC66, LRRC9, LTB, LY6D, MAP3K19, MARCO, MCMDC2, MCOLN2, MELTF, MFAP4, MFAP5, MFSD2A, MGAT5B, MOBP, MS4A1, MUSK, MYH1, MYH7, MYH8, MYO15A, NANOS1, NANOS3, NAPSA, NDST3, NEK5, NFASC, NIPAL4, NKD2, NLRC3, NMRK2, NPHS2, NPPA, NPPB, NPTX1, OIT3, OMP, OTX1, P2RY10, PADI3, PALM2AKAP2, PAMR1, PAX1, PAX5, PDCD1, PIEZO2, PLEKHD1, POMC, POSTN, POU2AF1, PTCHD1, PTPRQ, PTX3, RAB26, RAB39B, RAD9A, RBM11, RBPJL, RGS1, RGS9, RNASEK, RSPO2, RUNX3, RYR3, SACK1B, SCG2, SELP, SFRP2, SH2D2A, SHISA3, SIT1, SLC9B2, SLITRK5, SLURP1, SNORC, SP7, SPDYA, SPIB, SPP1, SPRR1A, SPX, SRPX2, ST14, SUCNR1, SVEP1, SYNDIG1, SYNPR, SYT13, SYT9, TAL2, TBX15, TC2N, TCEAL7, TDRD9, TENT5B, TERB1, TESPA1, TFR2, TGFB2, THBS4, TIMP1, TMEM151B, TMEM200A, TMEM236, TMEM63C, TNC, TNFRSF11B, TNFRSF12A, TNFRSF13C, TNFRSF8, TNFSF8, TNK1, TNMD, TNN, TOMT, TPBG, TREML4, TRIM29, TRPA1, TRPM6, TSSK6, TTC21A, TTC22, TTC9, TULP1, TYRP1, UBASH3A, UBD, UNC13C, VGLL2, VMO1, VPS25, WNT1, WNT4, XYLB, ZAP70, ZG16
